Gene lists read by software from the paper's tables and supplementary files (Rummagene). Names were converted to human gene symbols, whatever the organism studied; row order is not kept.

Genes (5): ABCA1 ABCB11 ATP8B1 CISH CYP7A1
Column: v1.xml-Table_4-Direction_ofeffecta

Paper: PMC5777905
